Source: Rummagene, which extracts columns of genes from supplementary tables. Genes are given as human symbols even where the study used another organism, and not in the table's order.

Genes (11): ALMS1, ANOS1, BSX, IGSF1, LEPR, LIN28B, MRTFB, NR4A2, RORB, RXRA, TMEM38B
Column: ncomms9842.nxml--Unnamed_3
Caption: 10−8 signals for age at voice breaking in men located at nine genomic loci (**Table 1**)  Genetic variants associated with age at voice breaking in men and age at menarche in womenGeneLIN28BMKL2BSXTMEM38BIGSF1ALMS1NR4A2LEPRKAL1RORBRNF144B-ID4RXRA

Paper: PMC4667609
